Source: Rummagene, which extracts columns of genes from supplementary tables. Genes are given as human symbols even where the study used another organism, and not in the table's order.

Genes (113): ADRA2A, ALDH3A1, ALOX15, ANPEP, AOC1, APP, ARHGDIG, ARHGEF9, B4GALT2, BIN1, BRINP3, C11orf91, CACHD1, CACNA1E, CACNG1, CALD1, CCDC88A, CD36, CD38, CDH4, CFAP36, CFAP58, CHI3L2, CLEC4G, CRACD, CRIP2, DBH, DLGAP4, DNAH2, DNMT3B, DR1, ECM1, EGF, ERICH2, FABP5, FAM229A, FBN3, FBXO2, FBXO21, FBXO6, FHL1, FN1, FSTL4, G0S2, GAS2L1, GATA1, GIPC2, GPIHBP1, GRAP2, GUCA1C, GUCY1B1, ILK, ITGA2B, ITGAM, ITGB3, LAT, LTB4R, MAP7D2, MFSD2B, MMP1, MRPS27, MTCL1, MUC1, NFS1, NIPAL2, NPAS1, NPL, P2RX1, P3H2, PDLIM1, PGD, PLIN2, PLS3, PMM1, PMP2, PRDX6, PRL, PROS1, PTGIR, PTN, RAB27A, RAMP2, RASL10B, RBPMS2, RIMBP2, RIMS1, ROMO1, RRBP1, SCAND1, SCUBE2, SELENBP1, SELP, SERF2, SERINC4, SERPINA6, SERPINI1, SIX4, SLC17A9, SLC35B4, TBCA, TG, TIMP3, TMEM117, TMPRSS11E, TMPRSS9, TOMM7, TPM4, TREML1, TRPC1, TRPM6, TTC12, UPB1, VSIG4
Column: Table2.XLSX-GenX-Unnamed_2
Caption: Click here for additional data file

Genes (485): ABCA5, ABCB11, ABCC9, ABI3BP, ACBD3, ADAM19, ADAMTS17, ADAMTS6, ADGRA3, AFAP1, AGER, AGO2, AGPAT2, AHDC1, AHNAK, ALAS2, ALMS1, ALOX15, ANKMY1, ANPEP, AP1B1, AQP4, ARAP3, ARHGAP21, ARHGAP32, ARHGDIG, ARHGEF10, ARID4B, ARL10, ARL4C, ARSF, ASZ1, ATF7IP, ATP2B2, ATP2B4, ATP7B, ATP8A1, ATP9A, AVPR1B, B3GAT2, B4GALNT1, BABAM2, BAZ1A, BBS7, BCAS1, BCL9L, BCO1, BPIFB1, BRF1, BTBD16, BTNL9, C1QL2, C1orf159, CA1, CACNA2D1, CADM1, CADPS, CAGE1, CAST, CATSPERE, CAV3, CAVIN1, CC2D2A, CCBE1, CCDC112, CCDC171, CCDC25, CCL24, CCS, CD38, CD40LG, CDC40, CDH17, CDH4, CDK3, CDK6, CDKL3, CDR2, CDS1, CDV3, CEBPA, CEBPE, CENPF, CENPH, CENPI, CEP15, CFAP184, CFAP210, CFAP58, CFAP97D1, CHAF1A, CILP2, CLDN15, CLSPN, CLUH, CNBD2, CNTNAP4, COL14A1, COL21A1, COL4A1, COL5A1, COL6A6, CPEB4, CPLANE1, CPNE9, CPS1, CREB3L1, CRLS1, CRTAP, CSF1, CSMD1, CSMD3, CSNK1G1, CUBN, CWC27, DAAM1, DAB2IP, DAW1, DCK, DCUN1D4, DDA1, DDHD1, DDX4, DEF6, DIP2C, DLGAP5, DLL4, DNAAF5, DNAH6, DNAI2, DNMT3B, DSCAM, DST, DUSP1, DVL2, DYNLT2, E2F8, ECHDC3, EFCAB3, EHMT2, ELMO1, EPB41L5, EPHA5, ERICH3, F13B, F7, FAAH, FAM149A, FAM216A, FARP1, FARP2, FAT3, FBN1, FERMT2, FFAR1, FGF23, FGG, FHDC1, FHOD3, FLNC, FLT1, FMN2, FOS, FOSB, FREM2, FRK, FRMD3, FSTL4, FSTL5, G0S2, GABBR2, GGCT, GNAL, GOT1, GPNMB, GREB1L, GRHL1, GRIP1, GRM7, H2AC21, H2BC21, HAVCR1, HCN1, HEATR4, HMCN1, HMGA1, HNRNPH2, HOXB7, HRH4, HTRA4, IFIH1, IGSF11, IL17RB, IL1RN, IL33R, INHBA, INPP5J, ITGA8, ITGAM, ITIH3, KEL, KIF11, KIF13A, KIF21A, KIF3B, KIN, KNTC1, LAMA1, LAMA3, LAMC1, LARP1, LARP6, LGMN, LIPE, LMOD2, LRIG3, LRIT3, LRP11, LRP1B, LRP2, LRRC63, LTBP1, MAGI2, MAP4, MAP7D2, MARCKSL1, MBNL2, MCF2L, ME1, MECOM, MEOX1, MFAP5, MGAM, MGAT4A, MGAT4B, MICALL2, MIPEP, MLLT3, MMD, MME, MMP14, MMP9, MPP7, MROH2B, MROH9, MS4A14, MSH3, MSH4, MYO1B, MYO5A, MYOF, NBEAL1, NCAM1, NDC80, NDST4, NEB, NEBL, NIBAN1, NIPAL1, NIPAL2, NKD2, NLGN3, NMBR, NOXRED1, NPAS1, NPY1R, NR4A2, NR5A2, NRG2, NRM, NTRK3, OLFM3, OLFML2B, OTC, OTUB1, OTX2, PAK6, PCSK1, PDE1A, PDE4A, PDE6A, PDE8B, PDGFA, PDGFC, PDIA2, PGD, PHEX, PHYKPL, PKD2, PKHD1, PKHD1L1, PLA2R1, PLAG1, PLAGL1, PLCB4, PLCE1, PLCXD1, PLEKHG1, PLEKHG5, PLEKHH2, PLIN2, PLOD2, PLTP, POC1B, PODXL2, POLR3G, POU2AF1, PPARGC1A, PPEF1, PPP1R3F, PPP2R2B, PRKAR2B, PRL, PRMT2IP, PRR7, PRSS53, PTGDR2, PTGER1, PTN, PTPN13, PTPN21, PTPRO, RAD21L1, RAD51AP1, RASD1, RASEF, RASSF6, RB1CC1, RBM25, RBM28, RBPJL, RCAN1, RDX, RECQL, RFESD, RFTN2, RGS13, RGS17, RGS20, RGS3, RIMS1, RIN3, RIPOR1, RPGR, RPL6, RRBP1, RSPO2, RYR2, SARDH, SCAMP4, SCARA5, SCEL, SCLT1, SCN2A, SCN7A, SCUBE2, SDK1, SDR42E1, SEL1L2, SEMA3A, SEMA3D, SEMA4C, SEMA6A, SEMA6B, SEMA6D, SH3TC2, SHBG, SHCBP1L, SHOC1, SIPA1L2, SIPA1L3, SKA3, SLC23A3, SLC24A2, SLC25A47, SLC26A5, SLC26A7, SLC35F1, SLC46A3, SLC49A3, SLC6A19, SLC6A5, SLC7A11, SLC7A5, SLC9A1, SLC9C2, SLIT2, SNAI2, SNX12, SNX16, SOX13, SOX5, SOX6, SPATA4, SPG7, SRL, SSX2IP, ST18, STAMBPL1, STMN2, STT3B, SYBU, SYNE2, SYNE3, SYNJ2BP, SYT11, SYT4, TADA2B, TAF1D, TAGLN3, TBCA, TBX6, TCTN1, TDRD1, TENM2, TFAP2B, TFAP2D, TFAP4, TFDP2, TFPI, TGFB2, TGS1, THADA, TIMP3, TMBIM1, TMEFF2, TMEM39B, TMEM43, TMEM82, TMEM88, TMPRSS13, TMTC2, TMUB1, TNFRSF19, TNFSF13, TNS3, TOP2A, TPM2, TPRG1, TRAK2, TRAPPC5, TREX1, TRIM2, TRIM3, TRPC1, TRPM6, TSPAN13, TSPOAP1, TTC12, TTC6, TTC8, TTF1, TTPA, TUBG1, TXLNB, UBE2G2, UBE2U, UGGT2, URM1, UROD, USF1, VIPR2, VPS13A, VSTM2A, VSTM4, VWA3B, WASF2, WDR17, WDR47, WDR64, WDR72, WLS, WWTR1, XG, XK, XKR9, YAP1, ZBTB18, ZC4H2, ZDHHC16, ZFP36L1, ZNF467, ZNF532, ZNF687, ZNF835
Column: Table1.XLSX-PFOA-Unnamed_2
Caption: Click here for additional data file

Paper: PMC9974665
